Source: Rummagene, which extracts columns of genes from supplementary tables. Genes are given as human symbols even where the study used another organism, and not in the table's order.

Genes (5): CCL8, GAPDH, HPRT1, IL17A, IL5
Column: fimmu-10-00271.nxml--Gene
Caption: GAPDHHPRTIFN-γIL-5IL-17TGF-βCCL8CCL10IL1-β

Paper: PMC6400137
